Paper: PMC9980709
Gene lists read by software from the paper's tables and supplementary files (Rummagene). Names were converted to human gene symbols, whatever the organism studied; row order is not kept.

Column: KEPI_18_2158285.nxml--Unnamed_0
Caption: control analyses, while the association between DNA methylation in SLC24A4 and dementia was weakened (**Table 1**)  Gene-level significance of DNA methylation in leukocytes in relation to dementia and Alzheimer’s diseaseBIN1HLA-DRB5SORL1SLC24A4ABCA7
Genes (5): ABCA7, BIN1, HLA-DRB5, SLC24A4, SORL1
